Paper: PMC8429844
Gene lists read by software from the paper's tables and supplementary files (Rummagene). Names were converted to human gene symbols, whatever the organism studied; row order is not kept.

Column: Data_Sheet_1.xlsx-TableS1_ACEgene-network_list-Gene_HGNC_Symbol
Caption: total of 60 genes were identified from six network databases that interact with ACE2 (**Supplementary Table 1**)  Click here for additional data file
Genes (53): SLC6A19, TRPM4, DPEP1, CLTRN, CALM2, SLC44A4, DEFA5, RORC, MEP1A, AAMP, GHRL, MME, ISYNA1, SI, APOBEC1, SLC37A1, AGT, ACE2, ALDOB, ACE, MEP1B, RASEF, SLC12A6, DPP4, IYD, APOA1, XPNPEP2, RORA, SLC3A1, TINAG, NR5A1, C1orf116, ADGRG7, RORB, PRCP, KDM3A, CAT, DEFA6, NTS, CLCA1, LRRC19, TMPRSS2, PLA2G12B, POU2F1, PDE9A, CALM1, NR5A2, FABP1, LRRC15, FABP2, HRAS, LACTB2, SLC10A2

Column: Data_Sheet_1.xlsx-TableS1_ACEgene-network_list-Ensembl_ID
Caption: total of 60 genes were identified from six network databases that interact with ACE2 (**Supplementary Table 1**)  Click here for additional data file
Genes (52): PDE9A, CLCA1, ISYNA1, ACE, TRPM4, CALM2, MEP1B, NR5A2, C1orf116, LRRC19, AGT, APOBEC1, ALDOB, SLC12A6, DEFA6, SLC3A1, SLC6A19, PLA2G12B, ACE2, HRAS, SLC44A4, LRRC15, CLTRN, RORC, TINAG, POU2F1, GHRL, DPP4, LACTB2, SLC10A2, RORB, RASEF, KDM3A, SLC37A1, XPNPEP2, IYD, RORA, CALM1, FABP1, MEP1A, CAT, PRCP, SI, AAMP, FABP2, MME, DPEP1, DEFA5, APOA1, NR5A1, NTS, TMPRSS2

Column: Data_Sheet_1.xlsx-TableS3_Gene-expression-SC2-gene_symbol
Caption: total of 60 genes were identified from six network databases that interact with ACE2 (**Supplementary Table 1**)  Click here for additional data file
Genes (19): SLC37A1, NTS, HRAS, SLC44A4, CALM2, NR5A2, CAT, C1orf116, PRCP, LRRC19, RORB, CALM1, MME, GHRL, FABP2, SLC12A6, DPP4, IYD, ACE2

Column: Data_Sheet_1.xlsx-TableS4_Gene-Drug_Interaction-search_term; Data_Sheet_1.xlsx-TableS4_Gene-Drug_Interaction-match_term; Data_Sheet_1.xlsx-TableS4_Gene-Drug_Interaction-gene
Caption: total of 60 genes were identified from six network databases that interact with ACE2 (**Supplementary Table 1**)  Click here for additional data file
Genes (29): HRAS, DPEP1, RORB, CLCA1, ACE2, FABP1, SLC12A6, NTS, TRPM4, PDE9A, SLC44A4, DEFA5, RORC, ISYNA1, GHRL, ALDOB, RORA, ACE, SLC6A19, APOA1, MME, DPP4, KDM3A, CALM1, NR5A1, SLC10A2, SI, CAT, AGT

Column: Data_Sheet_1.xlsx-TableS7_Significant_Traits-Gene
Caption: total of 60 genes were identified from six network databases that interact with ACE2 (**Supplementary Table 1**)  Click here for additional data file
Genes (43): GHRL, HRAS, POU2F1, PDE9A, TINAG, MME, RORB, RASEF, SLC44A4, LACTB2, AAMP, ISYNA1, ACE, KDM3A, PRCP, CALM2, SI, LRRC19, APOBEC1, SLC10A2, FABP1, TRPM4, AGT, SLC12A6, DPEP1, NR5A2, DEFA5, PLA2G12B, FABP2, LRRC15, NR5A1, CLTRN, CAT, MEP1B, CLCA1, DPP4, APOA1, SLC3A1, RORC, SLC37A1, ALDOB, NTS, RORA

Column: Data_Sheet_1.xlsx-TableS9_COVID-19HGI_A2_V2-Unnamed_4
Caption: total of 60 genes were identified from six network databases that interact with ACE2 (**Supplementary Table 1**)  Click here for additional data file
Genes (11): SLC3A1, LRRC56, KCNH6, SLC6A19, MME, LACTB2, GAREM1, SLC12A6, COG2, RORA, MEP1B

Column: Data_Sheet_1.xlsx-TableS10_COVID-19HGI_B1_V2-Unnamed_4
Caption: total of 60 genes were identified from six network databases that interact with ACE2 (**Supplementary Table 1**)  Click here for additional data file
Genes (21): MEP1B, PDE9A, OIT3, SLC44A4, TATDN2, SI, DPP4, RASEF, SLC6A19, CALM1, NR5A2, GAREM1, RORA, ELL, MME, RORB, CAT, CLCA1, TMPRSS2, PRCP, SLC12A6

Column: Data_Sheet_1.xlsx-TableS11_COVID-19HGI_B2_V2-Unnamed_5
Caption: total of 60 genes were identified from six network databases that interact with ACE2 (**Supplementary Table 1**)  Click here for additional data file
Genes (28): SLC6A19, POU2F1, TMPRSS2, TRPM4, DPEP1, AGT, PDE9A, IFT74, GAREM1, OIT3, SLC12A6, RORA, NR5A1, MEP1B, SSBP4, CALM2, RORC, RORB, IYD, EHMT2, CAT, DNAJB12, NR5A2, MME, CPN2, RASEF, TINAG, ANAPC16

Column: Data_Sheet_1.xlsx-TableS12_COVID-19HGI_C1_V2-Unnamed_4
Caption: total of 60 genes were identified from six network databases that interact with ACE2 (**Supplementary Table 1**)  Click here for additional data file
Genes (33): SLC12A6, DPP4, NR5A2, CALM2, MEP1A, CLCA1, RASEF, RORA, ADGRD2, NR5A1, PDE9A, MME, GHRL, POU2F1, SLC3A1, SLC44A4, AAMP, TMPRSS2, PREPL, FABP2, PRCP, SI, IYD, LRRC15, AGT, SLC6A18, IFT74, RORB, KDM3A, EMC4, TINAG, ACE, HP

Column: Data_Sheet_1.xlsx-TableS13_COVID-19HGI_C2_V2-Unnamed_5
Caption: total of 60 genes were identified from six network databases that interact with ACE2 (**Supplementary Table 1**)  Click here for additional data file
Genes (28): RASEF, RORB, TRPM4, OIT3, IFT74, PDE9A, SLC3A1, LRRC15, MEP1A, POU2F1, DPP4, CALM2, RORA, TINAG, SEC13, CLCA1, SLC6A19, CHMP1A, APOC3, LACTB2, ALDOB, IYD, TMPRSS2, SLC6A18, NR5A2, MME, SI, SLC12A6

Column: Data_Sheet_1.xlsx-TableS14_COVID-19HGI_D1_V2-Unnamed_5
Caption: total of 60 genes were identified from six network databases that interact with ACE2 (**Supplementary Table 1**)  Click here for additional data file
Genes (17): SLC3A1, GAREM1, SLC44A4, CLCA1, MME, PDE9A, CD247, MEP1A, DPP4, SLC6A18, TMPRSS2, ALDOB, SLC37A1, TRPM4, RORA, NR5A2, POU2F1
